Paper: PMC8511263
Source: Rummagene, which extracts columns of genes from supplementary tables. Genes are given as human symbols even where the study used another organism, and not in the table's order.

Column: 41525_2021_245_MOESM2_ESM.xlsx-Summary-Unnamed_12
Caption: Supplemental Data 1
Genes (46): ZNF622, PDLIM1, FGB, NOBOX, SMIM12, RRBP1, MELTF, LMBRD1, THOC1, ITIH3, U2SURP, BHMT, SERTAD4, OR2AE1, TERT, ARAP2, SS18, TMEM200B, TENT5B, SERPINA10, ADRA1B, APOE, SRPRB, AFM, TMEM14A, KNG1, SYNJ2, SATB1, ALB, CCNE1, HPX, NTPCR, PDE4DIP, GORASP2, RPS25, TMT1A, CHRM2, ZMIZ2, ZBTB7A, ZDHHC6, SERBP1, SYT14, CFHR5, FGA, SORBS1, RB1CC1
